Gene lists read by software from the paper's tables and supplementary files (Rummagene). Names were converted to human gene symbols, whatever the organism studied; row order is not kept.

Genes (8): EP300, CASP3, HSP90AB1, STAT1, IL6, AKT1, HIF1A, HSP90AA1
Column: cimb-47-00796.nxml-Table_3-Gene_Symbol

Paper: PMC12563448
